Paper: PMC10899210 (part 18 of 25)
Source: Rummagene, which extracts columns of genes from supplementary tables. Genes are given as human symbols even where the study used another organism, and not in the table's order.

Column: 41537_2024_439_MOESM2_ESM.xlsx-Supplementary_Data_File_S8-Unnamed_1398
Genes (27): AMN, ANKS3, BLOC1S4, CABLES1, CAPN10, CECR2, CLCN4, CXCR5, DAXX, EID2B, HOXB7, IL12RB1, NEURL1, PDE7B, PRKD1, RMDN3, SEMA5A, SKA1, SLC38A5, SLC71A2, STON1, TGFB2, TNPO2, TUFM, UQCC1, WDHD1, WDR54

Column: 41537_2024_439_MOESM2_ESM.xlsx-Supplementary_Data_File_S8-Unnamed_1399
Genes (28): AKT3, AMT, ARMCX2, CHST2, CNOT11, CPNE7, CPXM1, DDX21, DIP2C, DLG3, DLX1, EGR3, EXOC6B, GSTM3, H2BC12, ITGB8, LRRC17, MNT, NCEH1, PITPNM2, POLR1A, PPM1J, PRR29, RFX4, SH3PXD2B, SHROOM3, TGM2, TMEM132A

Column: 41537_2024_439_MOESM2_ESM.xlsx-Supplementary_Data_File_S8-Unnamed_1400
Genes (26): ADGRB1, ANKRD65, C16orf89, COX7A1, DGKB, GRAMD2B, KCND3, KCNE5, LIME1, MGRN1, MRPL58, MSANTD3, NEFH, PACS1, PCDHB14, RGMB, RIPOR2, RPL11, SELENOI, SLC24A3, SMIM19, STRAP, TDRP, ZNF365, ZNF367, ZNF652

Column: 41537_2024_439_MOESM2_ESM.xlsx-Supplementary_Data_File_S8-Unnamed_1401
Genes (26): ALDH1L1, AMN, ATF4, BCAR1, BDH1, COQ8B, DCPH1, GAS1, GINM1, HACD2, HEYL, HTRA2, IFT22, JUP, KIZ, LDLRAD4, MLXIPL, MRTFA, MYORG, PPP4R3B, RAI14, SALL2, STRIP1, TMEM242, WDR54, ZMAT1

Column: 41537_2024_439_MOESM2_ESM.xlsx-Supplementary_Data_File_S8-Unnamed_1402
Genes (26): AMER3, ANK1, ARVCF, CCNQ, CEP170B, COL9A3, COPS5, DGCR6, DOT1L, FAS, FGFR2, GDF11, GOLGA8B, GUCY1A2, HSPB1, LIX1, LRFN1, LRP8, MMP15, NPM2, RASA3, RUSC2, SEMA3B, SMIM20, SPOUT1, VSIR

Column: 41537_2024_439_MOESM2_ESM.xlsx-Supplementary_Data_File_S8-Unnamed_1403
Genes (24): CSDC2, DNAJA1, EBF4, FAM222B, FEN1, FNDC5, HDHD5, KANSL2, LRRC61, OGDHL, PDGFRB, RALYL, RAVER1, SELENOI, SIN3B, SLC38A5, SLC6A11, SMIM20, SOX12, SPACA6, THAP12, USP7, WWC1, ZBED11

Column: 41537_2024_439_MOESM2_ESM.xlsx-Supplementary_Data_File_S8-Unnamed_1404
Genes (26): ARL14EP, BEND5, CABP1, COQ8B, DIO2, FN1, FRZB, GCN1, HDAC3, HS6ST1, IKBKB, INAFM1, KLHL26, LNPK, LYSET, MVB12B, NAPEPLD, P4HA2, PCNX2, PDCD7, PRELID3B, SLC25A27, TCF3, TLNRD1, WFDC1, ZSWIM6

Column: 41537_2024_439_MOESM2_ESM.xlsx-Supplementary_Data_File_S8-Unnamed_1405
Genes (26): CACNB1, CHRNB2, CNTNAP2, HILPDA, IGSF21, KMT5B, KYAT3, LDLRAD3, LRFN3, MGAT5, MVB12B, PCLAF, PLXNA1, PRIMA1, REEP1, RERG, ROBO2, SCN2A, SEC61A2, SPTBN4, TMEM204, UBE2I, UBTD1, VIPAS39, XKR7, ZC3H11D

Column: 41537_2024_439_MOESM2_ESM.xlsx-Supplementary_Data_File_S8-Unnamed_1406
Genes (23): BORCS7, EME2, HILPDA, HSD17B6, KAT2A, KCTD13, KHDRBS3, KMT5C, MYOG, PORCN, PRICKLE2, PTGFRN, PTPRS, RBM39, SLC71A2, SORCS2, SYNM, SYT13, TAC3, TMEM150C, VIP, WNK3, WWC1

Column: 41537_2024_439_MOESM2_ESM.xlsx-Supplementary_Data_File_S8-Unnamed_1407
Genes (28): APC, BMP7, C1QTNF5, CDH22, CIDEB, COLGALT1, DLG3, HTRA2, HUNK, IRS2, ITCH, LAT, LRRC73, MACF1, MLF1, NELFB, PARD3, PDLIM3, PLPP4, SEMA4G, SEMA6C, SLC35F6, SLC45A1, SLC7A8, SREBF2, SSH1, TLNRD1, TMEM121B

Column: 41537_2024_439_MOESM2_ESM.xlsx-Supplementary_Data_File_S8-Unnamed_1408
Genes (24): C1QL2, CDK14, CGREF1, DHRS11, DLG3, EFNA1, ELOA, EXTL3, FRMD3, FSTL1, HTRA1, IGFBP6, MYO9B, PIAS1, RFTN2, SCARA3, SH3PXD2A, SLC52A2, SMC3, SNORC, TESC, TRIP13, VARS1, ZSWIM7

Column: 41537_2024_439_MOESM2_ESM.xlsx-Supplementary_Data_File_S8-Unnamed_1409
Genes (24): BABAM2, CACNA2D2, CSNK1D, CYFIP1, DAPK1, DPF1, EEF1AKMT1, EIF5AL1, EPAS1, GLIS2, GPER1, KMT5A, MAPKAPK2, MEX3D, MMD2, NECTIN1, NSMCE3, OR2F2, PBDC1, PDK3, RHBDL3, RPL18A, SLC39A10, TNFRSF19

Column: 41537_2024_439_MOESM2_ESM.xlsx-Supplementary_Data_File_S8-Unnamed_1410
Genes (22): BHLHE40, BOK, CTNNB1, DDIT4L, ENAH, FHL2, GABRA3, LAMB1, LARGE1, MSANTD4, NADK2, PCDH18, PHRF1, PPFIA2, PPP1R26, PRR7, RIMS3, SAMD10, TEN1, TMEM185A, TOP6BL, ZNF711

Column: 41537_2024_439_MOESM2_ESM.xlsx-Supplementary_Data_File_S8-Unnamed_1411
Genes (30): ADAR, ADCY6, ADGRA1, AICDA, COLGALT1, CYP26A1, DOK5, EIF4G1, GFRA1, GPR162, GUCY1B1, HACD2, KANSL2, LMO7, LRRC20, LYPD1, MAML1, MCUR1, NOMO1, PDLIM3, PLPP2, PPP2R3A, PRELID3B, PRMT8, PROM1, PTPRF, RGS5, RXRG, SRPRA, WNK2

Column: 41537_2024_439_MOESM2_ESM.xlsx-Supplementary_Data_File_S8-Unnamed_1412
Genes (25): ALCAM, CENATAC, CHD6, FCHO1, HUNK, KCNRG, KRT19, LRRC75B, MALSU1, MARK1, MRC2, NAPEPLD, OSGEP, PAK6, PAXIP1, PLK4, PPM1H, PRRT3, RAB33B, RCAN1, RHEB, RPAP1, SYNM, VIRMA, VPS11

Column: 41537_2024_439_MOESM2_ESM.xlsx-Supplementary_Data_File_S8-Unnamed_1414
Genes (24): ADHFE1, CCDC110, EMX2, FOXL2, GJC1, GPAT4, HERC2, JCAD, KYAT3, MYDGF, MYO1B, NCAM2, NOTCH3, PCGF2, PKMYT1, PSMB10, PTPRD, RAB3D, SF3B1, SHROOM4, SLC41A1, SLCO1C1, SUCO, TP63

Column: 41537_2024_439_MOESM2_ESM.xlsx-Supplementary_Data_File_S8-Unnamed_1416
Genes (25): ADGRA3, ASGR1, BLOC1S5, CDH13, CELF6, CLDN10, DLG5, FAM234A, HAGHL, ITGB8, JUNB, LRRCC1, NHSL3, NOMO1, RBM8A, SIRT2, SLC41A1, SMIM19, STON1, SUCO, TBC1D16, THBS4, TM6SF1, TRIM27, ZNF135

Column: 41537_2024_439_MOESM2_ESM.xlsx-Supplementary_Data_File_S8-Unnamed_1417
Genes (26): ADGRB1, BTBD8, CYFIP1, EIF3C, EMC9, FAM53B, FNDC9, IL17RB, JUND, LACC1, MGST1, MIMS2, MRM2, NOS2, PAMR1, PLPPR4, PTDSS1, RIMBP2, SLC25A27, SLC68A1, SNX7, SPHKAP, SYNDIG1L, TRIQK, WFDC2, ZSWIM7

Column: 41537_2024_439_MOESM2_ESM.xlsx-Supplementary_Data_File_S8-Unnamed_1418
Genes (29): ASAP2, ASRGL1, C6orf47, CCDC88A, CMA1, CTPS1, GTF2H4, HDHD5, ITGB8, KCNK12, KCNMA1, KYAT3, LASP1NB, LRFN3, MAGEA9, MEIS2, MIEF1, NUDT1, PITPNM2, PPP1R9A, RAMACL, RNF19A, SCN2A, SLC24A3, SMOX, SORCS2, SYNPO, THY1, WWC1

Column: 41537_2024_439_MOESM2_ESM.xlsx-Supplementary_Data_File_S8-Unnamed_1419
Genes (29): AATF, AP5Z1, CALM2, GNAI3, ITGB4, KNOP1, LNP1, MAGI2, MORN1, MSANTD4, MYO6, NCAM2, NCBP3, NECTIN1, NELFA, NFE2L2, NRXN1, NTRK3, PALM3, PDGFRB, REX1BD, SLC41A1, SRPRA, TIAM1, TMEM254, TRIM36, TUBGCP3, VWF, ZNF653

Column: 41537_2024_439_MOESM2_ESM.xlsx-Supplementary_Data_File_S8-Unnamed_1421
Genes (27): AGO4, BHLHE22, CACNA1A, CENPV, CFAP97, CNOT9, DDTL, GRAMD1B, LMO7, LTB4R2, MAD2L2, MDFI, NADK2, NOA1, NONO, PALLD, PCDH10, RABL2A, RIOX1, RLIG1, RMP64, SLC12A9, SLC1A1, TAMALIN, TAX1BP1, TTLL1, VIPR1

Column: 41537_2024_439_MOESM2_ESM.xlsx-Supplementary_Data_File_S8-Unnamed_1422
Genes (26): ADGRB3, AGO4, AKAP6, CBARP, CBX4, CCDC3, CD4, CDH13, FAM216A, GATA1, GLCCI1, ITPR1, KYAT3, MCAM, NCAPH, PRKAB2, RAD54L, RTN2, SLC39A10, SLC46A1, SMIM19, SPOUT1, TMEM240, TNIP2, TNNT2, ZBED8

Column: 41537_2024_439_MOESM2_ESM.xlsx-Supplementary_Data_File_S8-Unnamed_1423
Genes (26): ACSS2, APBB3, BORCS7, BORCS8, CTSL, EPHA5, FGFR2, FOXO6, GABRG1, ITPR1, KCTD7, MRGBP, MYO5C, NXNL2, PRKAG1, PSMA5, PTGFRN, RIMS4, SMO, SUCO, SURF6, TBC1D16, TECPR2, TENM2, WASHC5, ZNF106

Column: 41537_2024_439_MOESM2_ESM.xlsx-Supplementary_Data_File_S8-Unnamed_1424
Genes (29): ADCY2, BCL2L1, CDK5R2, CELA1, CTTNBP2NL, DGCR6, DTX4, ELP1, EXO1, FABP6, FRAT1, GPR161, HPSE2, KIAA1549, KLHL42, LIMS2, MCAM, NAPRT, NPPA, NTN1, PPFIA2, PRKAB1, SFRP2, SKIC2, SLC24A2, SRD5A1, VGF, WAPL, WSCD1

Column: 41537_2024_439_MOESM2_ESM.xlsx-Supplementary_Data_File_S8-Unnamed_1425
Genes (25): AGPS, ARVCF, ATP2B3, BABAM2, BRINP2, C3orf18, CDK11B, CTPS1, DTNB, FRAT2, GPRASP2, HNF4A, KANSL2, LDAH, LMO7, LRRC73, MFAP4, MRPL45, PRKCE, SRPRA, STARD4, TOX3, TPM2, ZFPM2, ZNF423

Column: 41537_2024_439_MOESM2_ESM.xlsx-Supplementary_Data_File_S8-Unnamed_1426
Genes (25): ACD, AHSP, ARHGAP44, B3GALNT1, CDK11B, COL5A2, ESPL1, HSPA9, INAFM1, JADE2, KIF21B, MARF1, NDC1, NEO1, NFKBIB, NHSL3, OPRM1, PDE4B, PPT2, PYGM, SAMD12, SELPLG, SYT3, TTC9, XRCC3

Column: 41537_2024_439_MOESM2_ESM.xlsx-Supplementary_Data_File_S8-Unnamed_1427
Genes (26): AMN, AP3B2, CPTP, CSNK1D, CTBP2, ELAVL2, GLS2, HEXD, IQCB1, MAP3K9, MYBL2, NECAB3, PBDC1, PIK3R3, PRSS3, SH3BP4, SH3RF3, SPART, SYNM, TCAF1, TMEM74B, TRIM26, VPS53, ZBTB22, ZC2HC1A, ZSWIM8

Column: 41537_2024_439_MOESM2_ESM.xlsx-Supplementary_Data_File_S8-Unnamed_1428
Genes (27): AMER2, ANO8, CALM3, CCDC152, CCP110, CDH20, CFAP97, COL4A5, EHD1, ELOVL4, EPHB6, HDAC4, MBOAT2, MXRA8, POMK, PPP1R9A, PRELID3B, PTEN, REEP1, RGN, RITA1, RND1, SKA3, TMEM254, TSPAN15, TTLL7, WWC1

Column: 41537_2024_439_MOESM2_ESM.xlsx-Supplementary_Data_File_S8-Unnamed_1429
Genes (27): ACKR3, ARVCF, CORO7, ELOA, FAM222A, FZD8, GLT1D1, GNG12, LIMD2, MAP3K12, MINDY2, MYCN, NADK2, NUDT10, PAMR1, PATZ1, PCDH9, PGBD5, PNKP, PSMB8, RHBDD3, SLC24A3, SLC4A5, SOX2, SPX, SYT4, ZNF148

Column: 41537_2024_439_MOESM2_ESM.xlsx-Supplementary_Data_File_S8-Unnamed_1430
Genes (26): ABHD17C, ANAPC7, ASAP2, AURKA, COA7, CRABP2, CTTNBP2, CXXC1, FABP3, GNG5B, IFT22, INTS11, JADE2, LIMD2, MACO1, NCBP3, PLCE1, RCAN2, RHBDD3, RSPH1, SDHAF4, SEMA4A, SFPQ, SLC16A9, VPS35L, WASHC5

Column: 41537_2024_439_MOESM2_ESM.xlsx-Supplementary_Data_File_S8-Unnamed_1431
Genes (24): ADAMTS7, ANKRD65, AP1G2, CCSAP, CDK20, CENPM, CHRD, CORO7, DUSP14, EFS, FSTL1, KLK2, MARF1, MINDY3, NDOR1, NID1, RAPGEFL1, SLC7A8, TELO2, TMEM179, TTC28, UBE2K, WDR46, YDJC

Column: 41537_2024_439_MOESM2_ESM.xlsx-Supplementary_Data_File_S8-Unnamed_1432
Genes (25): ADHFE1, ALCAM, COA7, COP1, COQ8B, EFS, FBXL12, FBXO32, GJD2, GPR34, HAT1, HAUS5, ID3, KLHL13, MCF2L, MMP15, PDZRN3, PLGRKT, PRR3, RASGRF2, SKIC2, SKIL, STK4, VIP, ZNF671

Column: 41537_2024_439_MOESM2_ESM.xlsx-Supplementary_Data_File_S8-Unnamed_1433
Genes (29): ATL1, BEND6, CCND2, CDS1, CHMP7, CHTF18, COLGALT1, CUL9, DISP3, EIF5AL1, FAM217B, FOCAD, FZR1, HACD2, HEG1, ITGB8, MED6, MICU3, MYO5C, NECTIN1, PLEKHO1, PLPP2, PLPP7, RAB11FIP5, SLC25A27, SPATA2L, STAMBPL1, TUBA8, UNC5B

Column: 41537_2024_439_MOESM2_ESM.xlsx-Supplementary_Data_File_S8-Unnamed_1434
Genes (23): CADM1, CLCN4, DGCR6, EHD2, FAM216A, FBXO27, GNL3, GTF3C5, KRT10, LIG4, MALSU1, NEK6, NOTCH3, PAM, RBP1, RIC8B, RNF144A, RSRP1, SERTAD4, SH3RF3, SPINDOC, TMEM263, VPS37D

Column: 41537_2024_439_MOESM2_ESM.xlsx-Supplementary_Data_File_S8-Unnamed_1435
Genes (25): ADRA1D, AGO4, B3GALNT1, BABAM2, BBS5, BRAT1, CAP2, COP1, CRACDL, DOCK3, DYNLT2B, EPHA3, IFT22, MAGI1, MSANTD4, MTFR1L, NECTIN2, PCDH7, PIAS4, POLR1H, SGF29, SGO1, SLC2A6, SPIRE1, SYTL5

Column: 41537_2024_439_MOESM2_ESM.xlsx-Supplementary_Data_File_S8-Unnamed_1436
Genes (27): AGO4, ALDH1A1, BCAR1, BIRC5, BORCS8, CCNQ, CIB2, CLK3, DIP2C, DUSP14, HACD2, IRS1, KITLG, KLK3, MAPK4, MED22, MON1A, MT1G, NES, PTDSS1, PTPRM, RAD54L, SERTAD4, SIRT1, SLC46A1, SNX21, YPEL4

Column: 41537_2024_439_MOESM2_ESM.xlsx-Supplementary_Data_File_S8-Unnamed_1437
Genes (30): ADAMTS1, CHST3, DEDD2, ENTREP1, EP400, GNAI3, GPS2, GUCY1B1, IZUMO4, JPH1, KMT5B, KYAT3, MICU2, MTCL2, NELL2, PAM, PCDH10, PPT2, RETREG1, S100A6, SDK1, SEMA3B, SEMA3F, SEMA6C, SLC71A2, TAB1, TECPR2, TIMM10B, TMEM41B, ZAP70

Column: 41537_2024_439_MOESM2_ESM.xlsx-Supplementary_Data_File_S8-Unnamed_1438
Genes (23): ADGRB3, ARID1A, CACTIN, CHL1, CLK3, CNTNAP2, CTSL, ITK, KANK1, KCNH3, LPIN2, MAL2, MXD3, NAPEPLD, PLAGL1, PRR18, RGMB, SEMA4G, SMIM20, TMEM204, TMEM242, TOP2A, TSPAN18

Column: 41537_2024_439_MOESM2_ESM.xlsx-Supplementary_Data_File_S8-Unnamed_1439
Genes (22): ANOS1, BDH1, BLK, C2orf72, COL1A2, GPAT4, GPRIN2, GPSM2, JADE3, JAM2, KRT222, MAGEE1, MINDY3, MLLT1, NOTCH3, PTDSS1, RASSF1, RPP25, SDHAF4, SETD7, SMIM13, TTLL7

Column: 41537_2024_439_MOESM2_ESM.xlsx-Supplementary_Data_File_S8-Unnamed_1440
Genes (27): AJM1, ASAP2, AXIN2, BANP, COQ8B, CORT, DNAJC17, F5, FOXRED2, IL17RD, JADE1, MACO1, MINDY3, NOMO1, NXPH4, NYNRIN, PIK3R3, PLGLB2, PPP1R12B, RAB34, RHPN1, SFRP1, SOD3, SPACA6, SRPRA, SUSD4, WDR83

Column: 41537_2024_439_MOESM2_ESM.xlsx-Supplementary_Data_File_S8-Unnamed_1441
Genes (23): CABCOCO1, CASKIN2, CCN1, CNNM1, CNTNAP2, COPS6, DOCK4, EGLN1, GABBR2, GNG12, HYI, LAMB2, LDAH, MAPK12, NSG1, PPP1R12C, SCN2A, SH3KBP1, SMIM19, SOX10, TECPR2, TMEM51, TTC28

Column: 41537_2024_439_MOESM2_ESM.xlsx-Supplementary_Data_File_S8-Unnamed_1442
Genes (24): AKT3, AMN, BAMBI, C3orf70, CAMSAP3, CCDC183, CCDC86, CEP164, COPS7A, ENKD1, ENTR1, EPHB2, ETFRF1, FBXW11, GINM1, KIF13B, PCSK2, PDE7B, PTPRM, SCN5A, SLC38A3, SPON1, UNC13A, ZBTB22

Column: 41537_2024_439_MOESM2_ESM.xlsx-Supplementary_Data_File_S8-Unnamed_1444
Genes (26): ABCG2, ANLN, BOC, CEP55, CYP27A1, DCLK1, FAM81A, KAT8, KCNC4, LIFR, LRFN1, MRM2, MYEF2, NEMP1, NOMO1, NTN4, PNMA3, PTPRD, RGS16, SAYSD1, SMIM19, SUPT20HL2, TLR4, TMEM200A, UBE2G1, ZNF503

Column: 41537_2024_439_MOESM2_ESM.xlsx-Supplementary_Data_File_S8-Unnamed_1445
Genes (24): ABHD17C, BRWD1, C3AR1, CAPN15, CUX2, ETV5, FABP5, FAM241B, HUNK, LIN7B, LRFN3, LRP8, LYPLAL1, PALD1, PCGF2, PODXL, POLA1, RIN1, SLC35F6, SPIRE1, TCAF1, TMEM245, TNK2, WDR46

Column: 41537_2024_439_MOESM2_ESM.xlsx-Supplementary_Data_File_S8-Unnamed_1446
Genes (26): AS3MT, CASP10, CDCA2, CLN3, CNTNAP4, COL6A2, ENAH, FAM209A, FAM229B, GPAT4, GTF2A2, HECTD4, IGLON5, KCNRG, MAP3K13, MIER2, OR11A1, PRICKLE4, RASSF7, RIMS2, RPH3A, SCARA3, SLC35F1, SRGAP2C, TBPL1, UBE2D2

Column: 41537_2024_439_MOESM2_ESM.xlsx-Supplementary_Data_File_S8-Unnamed_1447
Genes (33): ABRACL, BCAM, CACUL1, CAPRIN2, CASKIN2, CDH2, CDKN3, CIB2, CTSL, EIF2B2, EPHB1, KANSL2, KCTD7, LPA, LRFN3, MIMS2, NECTIN2, NHSL3, NLGN4X, NTN4, NUDT1, NUP58, PIP4K2B, PPP1R3C, PPP2R3B, PRELP, SLC35B2, SLC9B2, SPRED1, TJP1, TTLL1, UBE2G2, UPP1

Column: 41537_2024_439_MOESM2_ESM.xlsx-Supplementary_Data_File_S8-Unnamed_1449
Genes (23): ANTKMT, CORO1A, DIO2, ELFN2, FAXDC2, HTRA2, ITGB1, LPCAT1, MGME1, MYPOP, NIBAN2, PDXP, PTGFRN, RGMB, RIPK2, SGF29, SLC16A1, TMEM86B, TNFSF15, TTC28, UBTD1, VPS35L, ZPR1

Column: 41537_2024_439_MOESM2_ESM.xlsx-Supplementary_Data_File_S8-Unnamed_1450
Genes (26): AGO1, AQP12B, BRINP2, CCNA1, CMBL, CRTAC1, DACT2, EHD3, GPAT4, HIP1, MADD, MGME1, NKAIN4, PDE2A, RAB3C, RARB, RELA, S100A9, SORBS1, SOX15, SVBP, TNFRSF6B, TSEN34, TTBK1, ZNF248, ZSWIM8

Column: 41537_2024_439_MOESM2_ESM.xlsx-Supplementary_Data_File_S8-Unnamed_1451
Genes (25): ALKBH4, AREL1, BAG4, C2CD5, CLMP, EPOP, FGFR2, FKBP9, FRS2, GPR39, KIF21B, KRTAP19-2, MYH14, NME5, PAIP2B, POU3F2, RCC2, SEC31B, SEMA6D, SH3BP2, SLC38A5, SLC4A4, SYT17, TMEM38A, TRIM33

Column: 41537_2024_439_MOESM2_ESM.xlsx-Supplementary_Data_File_S8-Unnamed_1452
Genes (25): AP1S2, AVPI1, CBX4, CCN1, CDKL2, DIP2C, DOCK3, ERBB3, FNDC5, GPAT4, IL34, ITPR1, KLHL4, MOCS1, NOD2, OLIG2, PSMD2, RAB40B, RBSN, SH2B2, SMIM7, SOBP, SRPRA, TMEM79, TNNT2

Column: 41537_2024_439_MOESM2_ESM.xlsx-Supplementary_Data_File_S8-Unnamed_1453
Genes (32): ARC, C3orf70, CAPN3, CCNA1, CDH20, CDK14, CDK5RAP2, DENND6B, DTX1, ERAP1, FAM169A, GPAT4, HACD2, IGFBP3, KYAT3, MFGE8, MRM3, MYH11, PARM1, RTN4RL1, RXRA, SLC27A1, SRGAP1, SURF6, TLNRD1, UBASH3B, UPP1, VEPH1, VIPAS39, VWA1, WDR46, ZNF768

Column: 41537_2024_439_MOESM2_ESM.xlsx-Supplementary_Data_File_S8-Unnamed_1454
Genes (29): ABHD17A, ACHE, APBB3, ATF5, C1QTNF5, CCN1, CCSAP, CDC25C, DCN, DPYSL5, EBI3, ELOVL7, GALNT16, MAP3K12, MAPK11, MYORG, OTX2, PCED1A, PPP1R3C, RETSAT, RFX4, ROCK1, SCRT1, SEC31B, TCAF1, TMEM86B, TPGS1, TRPC4AP, TRPM2

Column: 41537_2024_439_MOESM2_ESM.xlsx-Supplementary_Data_File_S8-Unnamed_1455
Genes (32): BBOX1, BLOC1S5, BTBD8, CALD1, CT47A6, EFNA3, FAM217B, GDPD3, GINM1, HMGXB3, NELFCD, NHSL3, NRIP3, OXLD1, PALM3, PCDH18, PLPP2, RENBP, RFTN1, RIPK3, RLIG1, RTKN, SAP30BP, SLC71A2, SNX21, TSPAN2, VIPAS39, VWA1, WASHC3, WNT4, ZBTB14, ZSWIM6

Column: 41537_2024_439_MOESM2_ESM.xlsx-Supplementary_Data_File_S8-Unnamed_1456
Genes (28): ACACA, ATN1, ATP2B2, BCAR1, CCDC137, CMBL, COQ8B, CTPS1, DDX3Y, DGCR6, ELP1, EPB41L5, FAM111B, FAM234B, HIP1, LMO2, LRP6, LRRC17, NADK2, NECAB3, NTS, PAPPA2, PHLDA1, SPRY1, TKTL1, TMC6, VARS1, ZNF248

Column: 41537_2024_439_MOESM2_ESM.xlsx-Supplementary_Data_File_S8-Unnamed_1457
Genes (28): ANAPC15, ARHGEF10, ATAD3A, BCAS1, C1QTNF5, CAPRIN2, CARD9, CMTR1, CNKSR2, CYSTM1, DOCK3, EMC9, GPR17, GRIA4, KCND3, MIGA2, NEMP1, NIPSNAP2, PAGR1, PSMA3, RASGEF1A, SAMTOR, SLC46A1, SMIM7, SPATA2L, TNFRSF1B, WDR19, ZSWIM8

Column: 41537_2024_439_MOESM2_ESM.xlsx-Supplementary_Data_File_S8-Unnamed_1458
Genes (24): ANKS3, APOLD1, ARHGAP39, CACFD1, CDIN1, CHD8, CTXN1, DPF1, FIMP1, FMNL1, HS3ST4, MUSTN1, MVD, PIMREG, SLC71A1, SLC71A2, SPNS2, SPRED1, TDP2, TGM2, TMEM121B, TMOD1, VASH2, ZNF423

Column: 41537_2024_439_MOESM2_ESM.xlsx-Supplementary_Data_File_S8-Unnamed_1460
Genes (26): ADGRL3, AMN, AMOTL2, BRF1, CCDC184, CMTM4, DTX1, ENOX1, HID1, ISLR, KCNC1, KYAT3, MAP3K8, NECTIN2, NHSL3, PIP4P2, PKN1, PLCB1, RPS15A, SGF29, SLC1A5, SMG9, SNAP91, SPATA2L, TRO, TULP4

Column: 41537_2024_439_MOESM2_ESM.xlsx-Supplementary_Data_File_S8-Unnamed_1461
Genes (26): ARPP21, CABLES1, EEF1AKMT1, ELP1, ENOX1, EZH2, FAM234A, GAL3ST1, IL34, KIRREL1, KLHL17, LIMS2, LPIN2, MAP3K14, PGM2L1, PPP1R14A, PPP4R3A, PRKACA, RPS20, SCNN1D, SMIM15, SMIM7, SPOUT1, SRGAP1, TGM2, ZNF668

Column: 41537_2024_439_MOESM2_ESM.xlsx-Supplementary_Data_File_S8-Unnamed_1462
Genes (27): ABCF1, ADPGK, ALPL, ARHGDIA, BCAS2, CACNA2D2, COBL, CYBB, DCHS1, DIP2C, EPHA3, EPHB3, FAM167A, FBXL2, FRZB, GFRA1, GINM1, GNAI1, HID1, ISLR, KLHDC9, KRT10, MMP15, NQO1, PLCD1, PPP1R26, YJU2

Column: 41537_2024_439_MOESM2_ESM.xlsx-Supplementary_Data_File_S8-Unnamed_1463
Genes (24): AKT3, ATG101, ATOSA, CELF2, COA6, DGCR6, EDA, EMC9, GPR161, HLA-DRB1, HMGA2, MGAT5, MGP, NALF1, NECAB3, PLD1, PPP1R10, RAB11B, RGN, SEC61A2, SEMA3A, SH2B1, TTBK1, WFDC1

Column: 41537_2024_439_MOESM2_ESM.xlsx-Supplementary_Data_File_S8-Unnamed_1464
Genes (26): ACACA, CGREF1, CLGN, CTSB, FAM216A, HS3ST4, IFT22, ITGB8, KIDINS220, LRATD1, LRFN1, MCF2L, MCUR1, MMP15, NCKAP1, NIFK, NUP214, PRR4, PTPRU, RASL12, RMDN3, SIRT6, SOD3, SORCS2, TMEM242, TRIQK

Column: 41537_2024_439_MOESM2_ESM.xlsx-Supplementary_Data_File_S8-Unnamed_1466
Genes (26): ACKR3, AKAP13, CA8, CACTIN, COL26A1, COQ8B, CSRP2, DHFR, FAM216A, FAT1, FBXO27, IL34, ITPR1, JADE3, MAGEE1, MAPK4, NXF1, PAM, RMP64, RUBCN, SAC3D1, SDHAF4, SH3PXD2A, SLC38A5, THOC1, VSIR

Column: 41537_2024_439_MOESM2_ESM.xlsx-Supplementary_Data_File_S8-Unnamed_1467
Genes (23): ARHGEF12, B3GALNT1, CBFA2T3, FAM234A, GINM1, HILPDA, IGFBP5, INTS11, IRS1, MINDY3, NPTX1, PAK5, PDZD7, PLXNA3, PPM1H, PYGM, RBL1, SF3A3, STAC2, STX6, TIMM29, TSSC4, YDJC

Column: 41537_2024_439_MOESM2_ESM.xlsx-Supplementary_Data_File_S8-Unnamed_1468
Genes (27): ABHD17C, ARHGAP4, C1orf21, CTSS, DDX6, DIPK1C, GNAO1, GNB2, GSKIP, INTS11, KCNG1, KYAT3, MAFF, MAOA, MCUR1, MICU2, PASK, PDGFRB, PPP4R3B, REC8, RIMS2, SLC38A3, SLC6A11, TMEM240, TMEM65, VPS35L, ZSWIM8

Column: 41537_2024_439_MOESM2_ESM.xlsx-Supplementary_Data_File_S8-Unnamed_1469
Genes (27): ARHGEF11, ASIC1, ATRNL1, CADM2, DRAXIN, ELOA, FAM216A, GPAT4, HES1, HLA-DMA, IL24, KIF4A, MRM2, MYRIP, NFASC, OSBPL7, PDE6B, PDGFRA, PLS3, POR, RELL2, RHNO1, RSRP1, SF1, SLC7A8, VPS11, ZSWIM8

Column: 41537_2024_439_MOESM2_ESM.xlsx-Supplementary_Data_File_S8-Unnamed_1470
Genes (29): AP5M1, ARL4D, ASAP2, B3GALNT1, CACTIN, CHST10, CLASRP, CNOT9, ENOX1, FSTL1, GK5, GPD1, KANSL1, LRIG3, ME1, MED16, MIMS2, NLGN4X, PANK4, PNMA3, PPP1R26, PTPRK, RBSN, SH3BP1, SLC38A5, SMIM20, STK32A, TAC3, TCERG1

Column: 41537_2024_439_MOESM2_ESM.xlsx-Supplementary_Data_File_S8-Unnamed_1471
Genes (24): AMER3, ARHGAP44, CA4, COLEC12, CTCF, DCLRE1B, DEF6, DIXDC1, DPYSL4, FBXO27, FRRS1L, IKBKB, KHDRBS2, LPCAT1, NADK2, NDP, PLXNA1, PLXNA2, SGF29, SGTA, SLC24A3, SLC38A5, TPGS1, ZSWIM9

Column: 41537_2024_439_MOESM2_ESM.xlsx-Supplementary_Data_File_S8-Unnamed_1472
Genes (24): ARMCX2, ATF5, C2CD2, CNNM1, CTSL, DCLK2, DDX3Y, DEDD2, FAM217B, GALNT17, GARIN5A, GPAT4, KMT5B, PIGZ, PLPP6, RAB11FIP5, RAVER1, RGS13, SH3GL1, SPON1, SPR, U2AF1L4, UBTD1, UCHL1

Column: 41537_2024_439_MOESM2_ESM.xlsx-Supplementary_Data_File_S8-Unnamed_1473
Genes (27): ATXN2L, BCAR1, C10orf105, C11orf96, CCN2, COLGALT1, CXCR4, DDX3Y, DIP2C, ENO3, GPSM1, MMP14, NEO1, NOTCH3, NR2F6, PDLIM3, PPP2R3A, PTPRU, RIMS2, RPS27A, SCARB1, SLC25A27, SPIRE2, SRSF12, ST8SIA3, TRPM2, TRUB2

Column: 41537_2024_439_MOESM2_ESM.xlsx-Supplementary_Data_File_S8-Unnamed_1475
Genes (31): ADGRL2, CCN1, CCNI2, CNOT11, COL1A1, DDTL, FAF2, FAM169A, HENMT1, HEY2, IGSF3, INIP, ITGA3, LRFN3, MTFR1L, MYBL2, NTMT1, PLXNB3, PRR3, PSMD11, PTMS, RAE1, RASL12, RTL5, SCGB1A1, SLC4A10, SMG9, SYNM, TMEM240, TMEM51, TSPAN11

Column: 41537_2024_439_MOESM2_ESM.xlsx-Supplementary_Data_File_S8-Unnamed_1476
Genes (27): ADAMTS3, ANKS1B, CSE1L, FNDC5, FRRS1L, GAREM2, GRAMD1B, IL37, KMT5B, LIFR, LRRC23, MFAP3L, MYORG, PPP1R14A, PPP2R2D, RABL6, SEMA3G, SLC46A1, SLC52A2, SMIM14, SMIM7, TIMM44, TMED3, TRO, U2AF2, ZFC3H1, ZKSCAN8

Column: 41537_2024_439_MOESM2_ESM.xlsx-Supplementary_Data_File_S8-Unnamed_1478
Genes (23): ASPHD2, ATG101, DIPK1C, DNAH17, EDNRB, GINM1, GREM1, HBG2, HLA-DRB1, KYAT3, LDHD, LYSET, MACIR, MAD1L1, MLANA, NES, NIF3L1, PHC2, PLPP1, PSMA5, SMPD3, TRIM27, ZKSCAN8

Column: 41537_2024_439_MOESM2_ESM.xlsx-Supplementary_Data_File_S8-Unnamed_1479
Genes (26): ADORA3, ANKRD65, BTBD9, CAVIN1, DGLUCY, DOK5, ELOA, ELP1, FAM234A, HNRNPM, JADE2, MEX3D, MSN, MXRA8, NCEH1, PPM1J, RASSF7, RGS12, SMIM29, SPACA9, TMEM250, TNFRSF19, TTN, VANGL2, WDR46, ZBTB17

Column: 41537_2024_439_MOESM2_ESM.xlsx-Supplementary_Data_File_S8-Unnamed_1480
Genes (27): ADGRA3, BLOC1S4, CLEC3B, COA6, CX3CL1, CYBA, FAM216A, FAM234B, FGF12, FNDC5, INS-IGF2, INSYN1, KCNK1, LRRC20, MBOAT2, NBR1, NELFCD, NRP1, PIANP, PRKCSH, RETSAT, RMP64, SEC14L5, SLC9B2, VCAN, ZEB1, ZFP90

Column: 41537_2024_439_MOESM2_ESM.xlsx-Supplementary_Data_File_S8-Unnamed_1481
Genes (26): ACSS2, AP5M1, CASQ1, CHMP7, CIB1, COP1, FAM53B, GFOD1, GRM1, HAPLN1, ITGA4, KLHL42, MAGI2, MEX3B, MEX3D, MINDY2, NELFCD, NEURL1B, PIK3R3, PPP2R2D, PRKCB, PRPF39, PWWP2B, RABL2A, SART1, SGCE

Column: 41537_2024_439_MOESM2_ESM.xlsx-Supplementary_Data_File_S8-Unnamed_1482
Genes (29): ADGRB3, AMOT, BAMBI, CPTP, DCAF7, DGLUCY, DYNLT2B, EED, FERMT2, GPRASP2, HDHD5, HILPDA, KIF26A, KLHL26, KMT2E, NPAS2, OIP5, PAM, PPM1J, RAD51, RPS28, SEMA6C, SPOUT1, SRGAP1, TPM2, TRIM27, VAPA, WNT4, ZFP90

Column: 41537_2024_439_MOESM2_ESM.xlsx-Supplementary_Data_File_S8-Unnamed_1483
Genes (24): BBOX1, CACTIN, ERBIN, ICOSLG, KYAT3, LGALS8, MMP2, MPDZ, NADK, NHSL3, NR2F6, NSMCE3, PAK3, PCSK2, PMCH, RAB11FIP5, SDHAF4, SMIM19, SMIM7, SRD5A1, SRGAP3, TEN1, UNC13B, ZNF106

Column: 41537_2024_439_MOESM2_ESM.xlsx-Supplementary_Data_File_S8-Unnamed_1485
Genes (23): ACAN, ASRGL1, CDCA3, CHTF18, CIT, DNLZ, FDX2, FRZB, GAREM2, GTF2H4, HSPA2, IL34, MEOX1, MRGBP, NUDT10, PCDH10, PLPPR1, PPP2R2D, SLC25A34, TMEM198, TOP2A, TSEN34, ZBED11

Column: 41537_2024_439_MOESM2_ESM.xlsx-Supplementary_Data_File_S8-Unnamed_1486
Genes (22): ABLIM3, CDH11, CEP15, COL4A1, COL9A3, DNM1L, DOCK1, FLYWCH2, GABRA1, HDHD5, JAM2, KIF23, LIMD2, LRRC75B, LURAP1L, NOMO1, POLR1C, PRSS2, RHNO1, SPEG, TUSC3, ZFHX4

Column: 41537_2024_439_MOESM2_ESM.xlsx-Supplementary_Data_File_S8-Unnamed_1487
Genes (28): AMER2, ANAPC5, AP5Z1, ASAP3, ATXN3, B4GALNT1, CTXN3, ELP1, FBXL2, GINM1, GRAMD1B, IFT172, KPNA2, LCN8, LMBR1L, MINDY3, NKRF, PARM1, PDGFRA, PPP4R3A, RAD9A, SLC35F6, SLC4A3, SPINK14, SPOUT1, TRMT10C, USP54, ZBTB41

Column: 41537_2024_439_MOESM2_ESM.xlsx-Supplementary_Data_File_S8-Unnamed_1488
Genes (28): ADRM1, BAMBI, CACNB1, CARD19, COL1A1, CSRP2, DAXX, FERMT2, GAREM2, HECTD4, INSM1, IQCK, KIAA0408, KLHL42, LRRTM1, NXPE3, PAN2, PDE9A, PLA2G4A, PLXNB3, PODXL, RETREG3, SFT2D3, SLC35F2, TMEM65, TNFRSF19, TPM2, ZBTB41

Column: 41537_2024_439_MOESM2_ESM.xlsx-Supplementary_Data_File_S8-Unnamed_1489
Genes (24): AKT3, BEND5, CDYL2, DIP2C, DNM1, EXOC5, FAM216A, HAGHL, IL17RD, LPIN2, LRFN1, MAL2, MBD3, MEIS2, MINDY3, NTRK3, PCBP1, RABL6, RYR2, STUM, TBC1D4, TPX2, TRIM36, YPEL1

Column: 41537_2024_439_MOESM2_ESM.xlsx-Supplementary_Data_File_S8-Unnamed_1490
Genes (30): AAR2, AMPH, APLN, ARC, BACH2, CACNA2D3, CCND1, CDKN1A, CFAP126, EFS, EMID1, HLF, HTR5A, MAP2K2, MAPKBP1, MINDY3, NR2F6, PDE4B, PPP4R3A, PRICKLE4, RPP25L, SEMA3C, SLC35B4, SLC4A4, SMIM7, SNX7, STMP1, TMEM108, VPS35L, WBP2

Column: 41537_2024_439_MOESM2_ESM.xlsx-Supplementary_Data_File_S8-Unnamed_1491
Genes (28): BLOC1S4, BORCS7, COA6, COL1A2, DTX4, EEF1AKMT1, ELFN2, IFIT2, LACRT, LIMCH1, LRAT, LRRC23, NLGN4X, OR9Q1, PPT2, RHBDL1, RIMS1, RMC1, SCIN, SLC3A1, SPATA13, SRF, ST3GAL5, SVBP, TNC, TOMM40, TRPM8, WWC1

Column: 41537_2024_439_MOESM2_ESM.xlsx-Supplementary_Data_File_S8-Unnamed_1492
Genes (28): ADCY1, AJM1, AMN, ASIC2, ATF2, AURKB, BAK1, BBS5, C2orf15, CACNA1H, CLEC11A, DLG5, EMID1, EPHB6, GTF2I, NOL4L, PPP4R3A, RUBCN, SLC6A17, SMIM7, STOX2, TTC9, USP27X, VIPAS39, VSTM2A, WDR83, ZNF385B, ZNF703

Column: 41537_2024_439_MOESM2_ESM.xlsx-Supplementary_Data_File_S8-Unnamed_1493
Genes (27): ALKBH6, AP1S2, CAPN10, CEBPA, CEP170B, DEFB131A, ELOB, EMC9, ENTREP2, EPB41L5, ERBB2, FGF2, FNDC5, GNB5, GSKIP, KYAT3, MAFF, RABL6, RNF157, SDHAF4, SELENOS, SHARPIN, SIPA1, SMIM20, SMIM7, TMEM242, XAF1

Column: 41537_2024_439_MOESM2_ESM.xlsx-Supplementary_Data_File_S8-Unnamed_1494
Genes (29): ACSS2, APOLD1, BCAR1, BEST1, DDIT3, ELOC, ENAH, FAM234B, GALNT18, GPAT4, KIAA1549L, KMT5B, NEURL1, PDE1C, PLGRKT, PLPPR1, PRSS3, REG1A, SESTD1, SH3BP4, SH3PXD2A, SOBP, SORL1, SPOUT1, TMEM179, TMEM254, USP54, ZFPM1, ZNF106

Column: 41537_2024_439_MOESM2_ESM.xlsx-Supplementary_Data_File_S8-Unnamed_1495
Genes (28): AGO4, ALDH7A1, ALKBH6, ANP32D, ARHGEF10, CACNA2D1, CACNA2D3, CCN1, CCSER2, CCT3, CDH11, COL5A2, FBXO27, GNG12, GPAT4, GTF3C5, KCNJ16, KLHL42, KYAT3, LPL, MKNK2, NTN4, PDE4B, PLSCR1, SHISA2, SLC24A3, TULP4, VWF

Column: 41537_2024_439_MOESM2_ESM.xlsx-Supplementary_Data_File_S8-Unnamed_1496
Genes (28): BORCS7, C3orf70, CCDC177, DOK5, EGR1, ETV5, FAXC, GLT1D1, GNG5B, HIF1AN, HTR2C, IFFO1, KRT10, MTERF2, MTHFD1L, NADK2, PGBD5, PHRF1, RAB33A, RABL6, RHBDD3, SDF4, SERPINC1, SLC71A2, SRD5A1, STAC2, TBR1, ZCCHC3

Column: 41537_2024_439_MOESM2_ESM.xlsx-Supplementary_Data_File_S8-Unnamed_1497
Genes (25): AKT3, BORCS7, C3orf70, CCDC80, CDK5, CNOT6, COQ8B, EHD2, IDNK, IMP4, KANSL1, KIAA1549L, MAGI2, MSANTD4, NELFCD, NLGN3, POLR1H, PTPRM, SMIM15, SPART, STK11, TLN2, WWC1, XXYLT1, YEATS2

Column: 41537_2024_439_MOESM2_ESM.xlsx-Supplementary_Data_File_S8-Unnamed_1498
Genes (24): ASAP2, BCAR1, CEP170B, CHRM4, EDNRB, GNAI3, KIRREL2, KRTAP4-12, LUC7L, ME1, MEP1A, NUDT11, PAGR1, PIP4P2, PLCD3, RAB5C, RECQL4, RMC1, RPL7, SACK1D, SPATA2L, TSPAN6, TUBB6, ZSWIM6

Column: 41537_2024_439_MOESM2_ESM.xlsx-Supplementary_Data_File_S8-Unnamed_1499
Genes (22): AGO4, ASAP2, CALD1, CAPN6, DLG3, FERMT2, GNG8, KANSL1, LUC7L2, MICU2, MINDY3, PARP3, PLPPR4, PTH2R, RPS6KL1, SALL2, SLC3A1, TLCD5, TMEM132A, TRIM26, ZNF8, ZSWIM6

Column: 41537_2024_439_MOESM2_ESM.xlsx-Supplementary_Data_File_S8-Unnamed_1500
Genes (27): ACACA, ASIC1, BHLHE22, CEP55, DAXX, GDF5, GLDN, HSF1, IL34, KCTD21, KIRREL3, LIMD2, MAGI2, NIPSNAP2, NUAK1, PCNA, POMK, RAD51, RPL39L, SINHCAF, SLC16A9, SLC35F6, SMIM20, SPATA2L, SYTL5, TMEM184C, ZNF532

Column: 41537_2024_439_MOESM2_ESM.xlsx-Supplementary_Data_File_S8-Unnamed_1501
Genes (25): APBB3, ASPDH, BACH2, C2CD5, CCND1, CMTR1, FDPS, GABRA5, GPR171, IGFBP3, KYAT3, MICU3, MRO, MYEF2, NARS1, NECTIN1, NELL2, NME5, PRICKLE4, PTPRU, SCARB1, SEC31B, SLC38A5, SP8, WASHC5

Column: 41537_2024_439_MOESM2_ESM.xlsx-Supplementary_Data_File_S8-Unnamed_1502
Genes (29): ABCG2, ACLY, ADPGK, AKAP6, ARVCF, C1orf53, CDKN1B, DYRK1B, GALNT17, GINM1, GNG5B, KANK1, KCNK1, MFAP3L, NADK2, NIPA1, NOVA1, ORC6, PPP2R2D, RCC2, REC8, RUBCN, SFRP1, SHARPIN, SMIM7, SOX21, SPINDOC, VPS35L, ZNF671

Column: 41537_2024_439_MOESM2_ESM.xlsx-Supplementary_Data_File_S8-Unnamed_1503
Genes (25): A2M, AP5Z1, BEGAIN, CCDC71L, CDK6, DNAAF6, DOCK5, DRAM2, FBLN1, GNG5B, HAS3, KMT5B, LARGE1, LGALS3, PAGR1, RASSF7, RHBDD3, RMC1, SH3PXD2B, SLC1A1, SNX32, SPOUT1, TEDC2, TRIM7, ZFYVE16

Column: 41537_2024_439_MOESM2_ESM.xlsx-Supplementary_Data_File_S8-Unnamed_1504
Genes (30): ABCG2, AK4, AKAP8, AP4M1, AS3MT, C3orf70, CCSER2, DNAJB5, EHD3, ELFN2, GADD45G, GNG5B, H2BC9, HIGD1B, KLKB1, MAX, MFSD12, MIEF1, NALF1, NCKAP1, NMB, PHF19, REC8, TMED8, TOX3, UTP11, VARS1, WIPF3, WNK2, ZSWIM7

Column: 41537_2024_439_MOESM2_ESM.xlsx-Supplementary_Data_File_S8-Unnamed_1505
Genes (24): ABCG2, ADCY5, CACNB2, CARD19, CENATAC, CHRDL1, CRACDL, CYTH3, DIXDC1, EMX2, FAM222A, FLNB, GRK6, GSK3B, HIGD1B, INTS11, KIF3A, MIEF1, NOTCH3, PDE9A, RNF207, SHISA2, TGFB2, ZBTB22

Column: 41537_2024_439_MOESM2_ESM.xlsx-Supplementary_Data_File_S8-Unnamed_1506
Genes (23): BCAR1, CYBA, DIP2C, EFS, FAXDC2, FBXL6, FZD8, GGT5, HSPB6, IP6K3, IZUMO4, NCAPH2, NGB, NOMO1, PARP4, PPM1H, RBX1, RERG, S100A6, SAPCD2, SST, TPGS1, WSCD1

Column: 41537_2024_439_MOESM2_ESM.xlsx-Supplementary_Data_File_S8-Unnamed_1507
Genes (24): ACSS2, BABAM2, CACHD1, CILK1, DTD2, EHD2, FRRS1L, KCNC4, KLHL42, MAGI2, MCRS1, MDFI, NADK2, NMUR2, PNMA3, PTH1R, RCC2, RITA1, RMC1, SEZ6, SOWAHA, THRA, TRAF4, VIP

Column: 41537_2024_439_MOESM2_ESM.xlsx-Supplementary_Data_File_S8-Unnamed_1508
Genes (26): AMY2B, ASPDH, ATG3, ATP2B1, CABP1, CLDN10, CTNNBIP1, EHD2, ELMOD1, ELP1, FAM222A, GNG12, HES4, IQGAP3, LPCAT1, NKAPD1, NLGN4X, PLCE1, PTX3, SAMD5, SLC25A33, SLC2A6, SMIM19, STK39, THRB, TMEM47

Column: 41537_2024_439_MOESM2_ESM.xlsx-Supplementary_Data_File_S8-Unnamed_1509
Genes (26): ALKBH6, C11orf96, CCNQ, CDK14, COLEC12, CUL3, EMC9, EMD, FNDC5, GALNT9, GINM1, HERC2, ID3, MTUS1, NCF2, NEURL1B, NIFK, PCDHAC1, PIWIL2, RPS6KA1, SRPX, SYT12, TIMM10B, TMEM63C, TSEN34, WHR1
